Paper: PMC12559202
Source: Rummagene, which extracts columns of genes from supplementary tables. Genes are given as human symbols even where the study used another organism, and not in the table's order.

Column: 41467_2025_63594_MOESM4_ESM.xlsx-A_Protein_abundances-Protein_name; 41467_2025_63594_MOESM4_ESM.xlsx-B_AMPTX-1vsComp2_300nM-Protein_name
Genes (804): ACSL3, ACTB, ACTBL2, ACTC1, ACTG1, ACTL6A, ACTN4, ACTR1A, ACTR2, ACTR3, ADD1, ADRM1, AFDN, AFG3L2, AGK, AHNAK, AHSG, AIFM1, ALDH18A1, ALYREF, AMY2A, ANXA1, ANXA2, ARCN1, ARF3, ARF4, ARF5, ARFGEF1, ARG1, ARGLU1, ARHGDIA, ARHGEF12, ARHGEF2, ARL1, ARL6IP4, ARL6IP6, ARMC6, ARPC1A, ARPC1B, ARPC2, ARPC3, ARPC4, ARPC5, ARPC5L, ATAD3A, ATAD3B, ATP1A1, ATP2A2, ATP5F1A, ATP5F1B, ATP5F1C, ATP5MF, ATP5MG, ATP5MK, ATP5PB, ATP5PO, ATXN2L, AUP1, AZGP1, BAG2, BANF1, BASP1, BCAP31, BCAS2, BCL7A, BCL7C, BCLAF1, BICRA, BICRAL, BLMH, BRD9, BSG, BTBD3, BTBD6, C19orf53, C1QBP, C1orf35, CALD1, CALM1, CALR, CAND1, CANX, CAP1, CAPRIN1, CAPZA1, CAPZA2, CAPZB, CASP14, CAT, CCT2, CCT3, CCT4, CCT5, CCT6A, CCT7, CCT8, CD55, CD59, CDC20, CDC42, CDK1, CDSN, CFAP20, CFL1, CHCHD3, CHERP, CHID1, CHLSN, CKAP2, CKAP5, CKB, CLINT1, CLTC, CNBP, CNTROB, COA3, COIL, COL15A1, COPB1, COPB2, CORO1C, COX7A2, COX7C, COXFA4, CPSF6, CPSF7, CRIPT, CSDE1, CSE1L, CSNK1A1, CSNK2A1, CSNK2B, CSTA, CSTB, CTNNA1, CTNNB1, CTNND1, CTTN, CWC25, CWF19L2, CYB5B, CYC1, DARS1, DBN1, DCAF16, DCAF7, DCD, DDB1, DDOST, DDX17, DDX21, DDX3X, DDX41, DDX46, DDX5, DEK, DHCR7, DHX15, DHX9, DMWD, DNAJA1, DNAJA2, DNAJB6, DNAJC7, DOCK7, DPM1, DRG1, DSC1, DSG1, DSG2, DSP, DYNC1H1, ECM1, EDIL3, EEF1A1, EEF1B2, EEF1D, EEF1G, EEF2, EFHD1, EFHD2, EFTUD2, EIF3A, EIF3E, EIF3I, EIF3K, EIF4A1, EIF4G1, EIF5A, EIF5B, ELOB, ELOC, EMD, EMSY, ENO1, EPB41L2, EPB41L3, EPPK1, EPRS1, ERH, ETFA, ETV6, EWSR1, EZR, FABP5, FAM133B, FASN, FASTKD4, FAU, FBL, FHL1, FILIP1L, FKBP4, FKBP8, FLNA, FLNB, FLOT1, FMR1, FRYL, FUS, FXR2, FYN, FYTTD1, G3BP1, G3BP2, GAN, GANAB, GAPDH, GATAD1, GCN1, GDI2, GIGYF2, GIPC1, GMIP, GNA11, GNAI1, GNAI3, GNAS, GNAT3, GNB1, GNB2, GNB4, GNG10, GNG12, GNG5, GNL2, GNL3, GOT2, GPATCH1, GPI, GRN, GSDMA, GSTP1, GTF2I, GTSE1, H1-10, H1-2, H1-3, H1-4, H2AZ1, H2BC12, HACD3, HADHA, HADHB, HBD, HMGB1, HMGN1, HMGN2, HNRNPA0, HNRNPA1, HNRNPA2B1, HNRNPAB, HNRNPC, HNRNPD, HNRNPF, HNRNPH1, HNRNPH3, HNRNPK, HNRNPL, HNRNPM, HNRNPU, HSD17B12, HSD17B4, HSP90AA1, HSP90AB1, HSP90B1, HSPA1A, HSPA4, HSPA5, HSPA8, HSPA9, HSPB1, HSPD1, HSPE1, HSPH1, IARS1, IDH3A, IGF2BP1, IGF2BP3, IGL, IGLL5, ILF2, ILF3, IMMT, IMPDH2, INA, IPO7, IRS4, ISCU, ITPA, ITPR1, ITPR2, ITPR3, ITPRID2, JUP, KARS1, KCTD3, KDELR1, KHDRBS1, KHSRP, KIF20A, KIF26A, KIF5B, KIFC1, KLC2, KLF16, KLHDC10, KLHL9, KNSTRN, KPLCE, KPNA2, KPNB1, KPRP, L3HYPDH, LAMP1, LAS1L, LBR, LDHA, LDHB, LIMA1, LMAN1, LMNA, LMNB1, LMNB2, LMO7, LORICRIN, LRCH2, LRPPRC, LRRC59, LSM14A, LUC7L, LUC7L2, LUC7L3, LUZP1, LYAR, LYN, LYZ, LZTS2, MACF1, MAGOH, MAP4, MAP7D3, MARCKS, MARCKSL1, MARS1, MAT2A, MATR3, MAZ, MBTPS1, MCM3, MCM7, MFGE8, MIB1, MICOS13, MKRN2, MORC2, MOXD1, MPRIP, MRPL14, MRPL16, MRPL30, MRPL41, MRPL44, MRPS11, MRPS12, MRPS7, MRTO4, MTHFD1, MYBBP1A, MYH10, MYH14, MYH9, MYL12B, MYL6, MYL6B, MYO10, MYO1B, MYO1C, MYO1D, MYO1E, MYO5A, MYO5B, MYO5C, MYO6, NAP1L1, NCAM1, NCBP2AS2, NCOR1, NDUFA12, NDUFA13, NDUFA9, NDUFAF4, NDUFB4, NDUFB5, NEFL, NEO1, NES, NEXN, NFXL1, NKAP, NME1, NONO, NOP58, NPM1, NR2F2, NRM, NSRP1, NTPCR, NUCLEOLIN, NUDC, NUDT21, NUMA1, NUP153, NUP93, NUSAP1, OSTC, OXA1L, PABPC1, PABPC4, PAICS, PARP1, PAXBP1, PBRM1, PCBP1, PCBP2, PCBP3, PCLAF, PCM1, PCMT1, PCMTD2, PCYOX1, PDCD2L, PDCD6, PDIA3, PDIA6, PDLIM5, PEG10, PFN1, PGAM2, PGAM5, PGK1, PHB1, PHB2, PHF6, PHGDH, PIN1, PKM, PKP1, PKP2, PKP3, PLEC, PLS3, PLTP, PNISR, POLDIP3, PPA1, PPIA, PPIB, PPIG, PPIL1, PPIL4, PPP1CB, PPP1R12A, PPP1R12B, PPP1R9A, PPP1R9B, PPP2R1A, PRC1, PRDX1, PRDX2, PRDX3, PRG4, PRH2, PRKDC, PRMT1, PRPF38A, PRPF38B, PRPF40A, PRPF8, PRRC2B, PSIP1, PSMC2, PSMC5, PSMD3, PSMD8, PSPC1, PSRC1, PTBP1, PTMA, PUF60, RAB11A, RAB13, RAB18, RAB1B, RAB34, RAB5C, RAB7A, RABL6, RACK1, RAD50, RAI14, RAN, RANBP2, RARS1, RAVER1, RBM14, RBM17, RBM25, RBM27, RBM33, RBM39, RBMX, RCC2, RCN2, RFC3, RHEB, RHOC, RITA1, RNF223, RP9, RPL10, RPL10A, RPL11, RPL12, RPL13, RPL13A, RPL14, RPL15, RPL17, RPL18, RPL18A, RPL19, RPL21, RPL22, RPL23, RPL23A, RPL24, RPL26, RPL27, RPL27A, RPL28, RPL29, RPL3, RPL30, RPL31, RPL32, RPL34, RPL35, RPL35A, RPL36, RPL36A, RPL37, RPL37A, RPL38, RPL4, RPL5, RPL6, RPL7, RPL7A, RPL8, RPL9, RPLP0, RPLP1, RPLP2, RPN1, RPN2, RPS10, RPS11, RPS12, RPS13, RPS14, RPS15A, RPS16, RPS17, RPS18, RPS19, RPS19BP1, RPS2, RPS20, RPS23, RPS24, RPS25, RPS26, RPS27, RPS27A, RPS27L, RPS28, RPS29, RPS3, RPS3A, RPS4X, RPS5, RPS6, RPS7, RPS8, RPS9, RPSA2, RRBP1, RSRC1, RSRC2, RTN3, RUVBL1, RUVBL2, S100A16, SACK1B, SAMD1, SAR1A, SBSN, SCD, SCRIB, SDC2, SEC13, SEC16A, SERBP1, SERP1, SERPINB12, SERPINB3, SF1, SF3A1, SF3A3, SF3B1, SF3B2, SF3B3, SFPQ, SFSWAP, SFXN1, SH3BP4, SHKBP1, SIRT3, SKP1, SLC16A1, SLC1A5, SLC25A1, SLC25A11, SLC25A3, SLC25A4, SLC25A5, SLC25A6, SMARCA2, SMARCA4, SMARCC1, SMARCD1, SMC1A, SMC3, SMC4, SMPDL3B, SNAP23, SNRNP200, SNRNP27, SNRPB, SNRPB2, SNRPC, SNRPD3, SON, SP1, SPECC1, SPECC1L, SPRR1B, SPTAN1, SPTBN1, SREK1, SRGAP1, SRP14, SRP68, SRP9, SRRM1, SRRM2, SRSF1, SRSF11, SRSF2, SRSF3, SRSF6, SRSF7, SS18, SSR3, STIP1, STRAP, SUB1, SUN1, SVIL, SYCP2L, SYNCRIP, SYNE1, SYNE2, SYNM, TAGLN2, TARDBP, TARS1, TBC1D12, TBC1D14, TCOF1, TCP1, TECR, TFAM, TFCP2, TFIP11, TGM3, THRAP3, TIMM23, TIMM50, TLR2, TMCO1, TMED10, TMEM109, TMEM205, TMEM33, TMEM43, TMOD1, TMOD3, TMPO, TOLLIP, TOMM6, TOP1, TOP2A, TOR1AIP1, TP53, TPI1, TPM3, TPM4, TRIM28, TRIOBP, TRIP13, TRIR, TSPAN3, TUBA1B, TUBA1C, TUBAL3, TUBB, TUBB2A, TUBB4B, TUBB6, TUFM, TWF1, TXLNG, TXN, U2AF1, U2AF2, U2SURP, UACA, UBA1, UBA52, UBAP2L, UBE2M, UBP1, UBR5, UIMC1, UNC45A, UPF1, UQCRC1, UQCRC2, UQCRQ, UTP11, VAPA, VAPB, VDAC1, VDAC2, VDAC3, VIM, WDR6, XPO1, XPO5, XRCC5, YBEY, YBX1, YBX3, YME1L1, YTHDF2, YWHAE, YWHAG, YWHAQ, YWHAZ, YY1, ZBTB44, ZC2HC1A, ZC3H11A, ZC3HAV1, ZCCHC17, ZFP37, ZFYVE19, ZNF146, ZNF35, ZNF451, ZNF501, ZNF512B
